Paper: PMC11366768
Gene lists read by software from the paper's tables and supplementary files (Rummagene). Names were converted to human gene symbols, whatever the organism studied; row order is not kept.

Column: 41392_2024_Article_1938.nxml-Table_3-Cancer_type
Genes (9): BRMS1, CDH1, ESR1, ITIH5, KMT2C, NANOG, RASSF1, SIN3A, SOX2
